Source: Rummagene, which extracts columns of genes from supplementary tables. Genes are given as human symbols even where the study used another organism, and not in the table's order.

Genes (50): ADGRA3, AK5, ANKRD1, AP1S3, CD24, CPA4, CYRIA, DSP, EFEMP1, EPAS1, EPHB2, ERAP2, ESM1, ETV4, EXPH5, FGD4, GFPT2, HAX1, IL31RA, IL6, LCP1, LIPG, LMLN, MAGEC2, MCTP1, MEST, MLKL, NIPAL1, OTUB2, PARP1, PCDHB16, PDGFRL, PSG4, PTPN22, RAC2, REPS2, RHOJ, SERPINB7, SFRP1, SLC35F2, SLC7A2, SLCO1B3, ST3GAL6, SYT14, SYT16, TIAM1, TLR4, TMEM156, TMEM71, TNFRSF10B
Column: oncotarget-07-43518-s002.docx-0-Gene_Symbol
Caption: by HIF2α-depletion, indicating that these genes may be targeted as downstream effectors of HIF2α (**Supplementary Table 1**)

Paper: PMC5190041
